Paper: PMC7340475
Source: Rummagene, which extracts columns of genes from supplementary tables. Genes are given as human symbols even where the study used another organism, and not in the table's order.

Column: dddt-14-2585.nxml--Compound
Caption: 4-aminoquinoline compounds showed nano- to sub-micromolar affinities for the three α2-AR subtypes (Figure 1B, **Table 1**)  Binding Affinities of Homobivalent 4-Aminoquinolines for α2-ARspKi4-aminoquinolineC2C4C5C6C7C8C10C11C12
Genes (6): C12orf57, C2, C4A, C5, C6, C7
